Paper: PMC6191934
Source: Rummagene, which extracts columns of genes from supplementary tables. Genes are given as human symbols even where the study used another organism, and not in the table's order.

Column: mmc3.xlsx-Single_SNP_results-Unnamed_8
Caption: See also Figures S1 and S2 and Tables S1, S2, and **S3**  Table S3. Association between Individual MS Non-HLA Risk SNPs and AP in HDs and REM (Excel Sheet 1) and Raw Data of MS Risk SNP Genotyping (Excel Sheet 2), Related to Figure 1 and Tables S1 and S2
Genes (80): SLAMF7, TNFSF14, FOXP1, STAT3, SKAP2, NPEPPS, TCF7, CBLB, MAPK1, TYK2, STAT4, CCR4, FCRL1, CD86, NCOA5, PHGDH, CDC37, MAF, PXT1, EVI5, EOMES, ZBTB46, PTGER4, ELMO1, IQGAP1, CARD11, PLEK, AGAP2, EPS15L1, ZFP36L1, SLC9A8, THEMIS, PIK3R2, PLEKHG5, IL2RA, DKKL1, HHEX, JAZF1, BATF, TNFRSF1A, CD40, ZC2HC1A, CD58, SP140, VMP1, RGS14, CYP24A1, CD6, TRAF3, CD69, PITPNM2, TET2, SOX8, CXCR5, TTC34, TIMMDC1, AHI1, GALC, MMEL1, AGBL2, IL12A, BACH2, CLEC16A, IRF8, MPV17L2, IL7R, RPS6KB1, TNFAIP3, MERTK, SLC44A2, MANBA, ZMIZ1, IQCB1, MAPK3, PTRHD1, CIMAP1B, RGS1, IL22RA2, INAVA, VCAM1
